Paper: PMC4274849
Gene lists read by software from the paper's tables and supplementary files (Rummagene). Names were converted to human gene symbols, whatever the organism studied; row order is not kept.

Column: BMRI2014-547986.nxml--Locus
Caption: a premature switch of neuroprogenitors from symmetric to asymmetric division, resulting in primary microcephaly (**Table 2**)  Animal models of MCPHMCPH1 MICROCEPHALINMouseFlyWDR62ZebrafishCDK5RAP2Hertwig's anemia mouseASPMCENPJWormSTILCEP135AlgaProtozoaCEP152ZNF335CDK6
Genes (10): ASPM, CDK5RAP2, CEP135, CEP152, CPAP, MCPH1, PHC1, STIL, WDR62, ZNF335

Column: BMRI2014-547986.nxml--Gene_product
Genes (11): ASPM, CDK5RAP2, CDK6, CEP135, CEP152, CPAP, KNL1, PHC1, STIL, WDR62, ZNF335
